Paper: PMC10232450
Source: Rummagene, which extracts columns of genes from supplementary tables. Genes are given as human symbols even where the study used another organism, and not in the table's order.

Column: 41598_2023_35395_MOESM2_ESM.xlsx-Table_S1-Unnamed_2
Caption: software (version 3.6.1) to extract the proteins with more than 5°32 (details in Table **S1**)  Supplementary Tables
Genes (1200): A4GNT AADAC AADAT AASDH AASS ABAT ABCA1 ABCA8 ABCB1 ABCB11 ABCB4 ABCB6 ABCC1 ABCC11 ABCC2 ABCC3 ABCC4 ABCC5 ABCD1 ABCD2 ABCD3 ABCG2 ABHD14A-ACY1 ABO ACAA1 ACAA2 ACACA ACACB ACAD8 ACAD9 ACADL ACADM ACADS ACADSB ACADVL ACAT1 ACE2 ACER1 ACER2 ACER3 ACLY ACO2 ACOT1 ACOT2 ACOT4 ACOT6 ACOT7 ACOT8 ACOX1 ACOX2 ACOX3 ACP2 ACP3 ACSBG1 ACSBG2 ACSF2 ACSF3 ACSL1 ACSL3 ACSL4 ACSL5 ACSL6 ACSM1 ACSM2A ACSM2B ACSM3 ACSM4 ACSM5 ACSS1 ACSS2 ACSS3 ACY1 ACY3 ADA ADH1A ADH1B ADH1C ADH4 ADH5 ADH6 ADH7 ADHFE1 ADPGK ADPRM ADSL AFMID AGPAT3 AGPAT4 AGXT AGXT2 AHCY AHCYL1 AHCYL2 AHR AK1 AK2 AK3 AK4 AK5 AK6 AK7 AK8 AK9 AKR1A1 AKR1B1 AKR1B10 AKR1B15 AKR1C1 AKR1C2 AKR1C3 AKR1C4 AKR1D1 AKR7A2 AKR7A3 AKT1 ALAS1 ALAS2 ALDH18A1 ALDH1A1 ALDH1A2 ALDH1A3 ALDH1B1 ALDH1L1 ALDH1L2 ALDH2 ALDH3A1 ALDH3A2 ALDH3B1 ALDH3B2 ALDH4A1 ALDH6A1 ALDH7A1 ALDH9A1 ALDOA ALDOB ALDOC ALG5 ALG9 ALOX12 ALOX15 ALOX15B ALOX5 ALOX5AP ALPG ALPI ALPL ALPP AMACR AMT AMY1A AMY1B AMY1C AMY2A AMY2B ANAPC11 ANPEP AOC1 AOC2 AOC3 AOX1 APRT ARNT ARNT2 AS3MT ASAH1 ASAH2 ASH1L ASPA ASPG ATIC ATP10A ATP8B1 ATP8B2 AWAT1 AWAT2 B3GALNT1 B3GALT1 B3GALT2 B3GALT4 B3GALT5 B3GNT2 B3GNT3 B3GNT4 B3GNT5 B3GNT6 B4GALNT1 B4GALT1 B4GALT2 B4GALT3 B4GALT4 B4GALT5 B4GAT1 BAAT BABAM2 BCAP31 BCAT1 BCAT2 BCKDHA BCKDHB BCKDK BCO2 BDH1 BDH2 BLVRB BPGM BPNT2 BRPF1 CA1 CA12 CA13 CA14 CA2 CA3 CA4 CA5A CA5B CA6 CA7 CA8 CA9 CAD CALM1 CANT1 CARNS1 CBR1 CBR3 CBR4 CBS CD36 CD38 CDA CDS1 CDS2 CDY1 CDY2A CEL CEPT1 CERS2 CERS3 CERS4 CERS5 CERS6 CES1 CES2 CGA CHKA CHKB CHPT1 CHST10 CHST7 CKB CKM CKMT1A CKMT1B CKMT2 CLOCK CLTRN CMAS CMPK1 CMPK2 CMTR1 CNDP1 CNDP2 COASY COMT COQ2 COQ5 COQ6 COQ7 COX10 CPNE7 CPS1 CPT1A CPT1B CPT1C CPT2 CRAT CROT CRYL1 CRYZ CS CSGALNACT1 CSGALNACT2 CTBP1 CTH CTPS1 CTPS2 CTSA CTSD CTSG CTSK CUBN CYP11A1 CYP11B1 CYP11B2 CYP17A1 CYP19A1 CYP1A1 CYP1A2 CYP1B1 CYP21A2 CYP24A1 CYP26A1 CYP26B1 CYP26C1 CYP27A1 CYP2A13 CYP2A6 CYP2A7 CYP2B6 CYP2C18 CYP2C19 CYP2C8 CYP2C9 CYP2D6 CYP2E1 CYP2F1 CYP2J2 CYP2R1 CYP2S1 CYP2U1 CYP3A4 CYP3A43 CYP3A5 CYP3A7 CYP3A7-CYP3A51P CYP4A11 CYP4A22 CYP4B1 CYP4F11 CYP4F12 CYP4F2 CYP4F22 CYP4F3 CYP4F8 CYP4V2 CYP4X1 CYP4Z1 CYP51A1 CYP7A1 CYP7B1 CYP8B1 DAO DBH DBI DBT DCK DCTPP1 DDC DECR1 DECR2 DEGS1 DEGS2 DGAT1 DGAT2 DGAT2L6 DGKI DGKZ DGUOK DHCR24 DHCR7 DHDH DHFR DHFR2 DHPS DHRS2 DHRS3 DHRS4 DHRS4L2 DHTKD1 DIO1 DIO2 DIO3 DLAT DLD DLST DMGDH DOT1L DPEP1 DPH5 DPYD DPYS DTYMK DUSP9 ECHS1 ECI1 ECI2 EHHADH EHMT1 EHMT2 ELOVL1 ELOVL2 ELOVL3 ELOVL4 ELOVL5 ELOVL6 ELOVL7 ELP3 ENPP1 ENPP3 ENTPD1 ENTPD2 ENTPD3 ENTPD4 ENTPD5 ENTPD6 ENTPD8 EP300 EPHX1 EPHX2 EPX ESCO1 ESCO2 ETFDH EZH1 EZH2 FAAH FAAH2 FABP1 FABP12 FABP2 FABP3 FABP4 FABP5 FABP6 FABP7 FABP9 FADS1 FADS2 FADS3 FAM20B FAR1 FAR2 FASN FAXDC2 FDFT1 FDPS FDX1 FDX2 FDXR FGGY FIG4 FMO1 FMO2 FMO3 FMO4 FMO5 FN3K FN3KRP FPGS FPGT FPGT-TNNI3K FTCD FUT1 FUT2 FUT3 FUT4 FUT5 FUT6 FUT7 FUT9 G6PC1 G6PC2 G6PC3 G6PD GAA GAD1 GAD2 GAL3ST1 GALE GALNT7 GALNTL5 GALT GAMT GANC GAPDH GAPDHS GART GATM GBGT1 GCAT GCDH GCH1 GCK GCLC GCLM GCNT3 GCSH GDF1 GFUS GGACT GGCT GGPS1 GGT1 GGT5 GGT6 GGT7 GGTLC1 GGTLC2 GGTLC3 GLA GLB1 GLB1L GLDC GLUD1 GLUD2 GLUL GLYAT GLYATL1 GLYATL2 GMPPA GMPPB GMPS GNE GNMT GNPAT GNPTAB GOT1 GOT1L1 GOT2 GPAM GPAT2 GPAT3 GPAT4 GPCPD1 GPD1 GPI GPT GPX1 GPX2 GPX3 GPX4 GPX5 GPX6 GPX7 GPX8 GRHPR GSR GSS GSTA1 GSTA2 GSTA3 GSTA4 GSTA5 GSTK1 GSTM1 GSTM2 GSTM3 GSTM4 GSTM5 GSTO1 GSTO2 GSTP1 GSTT2 GSTT2B GSTZ1 GTF3C4 GUK1 GUSB H6PD HADH HADHA HADHB HAT1 HERC3 HEXA HEXB HEXD HIBADH HIBCH HIRIP3 HK1 HK2 HK3 HKDC1 HMGCL HNMT HPGD HPGDS HPRT1 HSD11B1 HSD11B1L HSD11B2 HSD17B1 HSD17B10 HSD17B11 HSD17B12 HSD17B14 HSD17B2 HSD17B4 HSD17B6 HSD17B7 HSD17B8 HSD3B1 HSD3B2 HSD3B7 HTATIP2 HYAL3 IDH1 IDH2 IDH3G IDO1 IDO2 IDS IDUA IL4I1 INMT INPP1 INPP4A INPP4B INPP5J INPP5K INPPL1 IP6K1 IP6K2 IP6K3 IPMK ITPA ITPK1 IVD JMJD7-PLA2G4B KAT2A KAT2B KAT5 KAT6A KAT6B KAT7 KAT8 KHK KMO KMT2A KMT2E KMT5A KMT5B KMT5C KYAT1 KYAT3 KYNU L1CAM LAP3 LCLAT1 LCT LDHA LDHAL6A LDHAL6B LDHB LDHC LDHD LEFTY1 LIPA LIPC LIPF LIPG LIPT1 LOC102724197 LOXL2 LPCAT1 LPCAT2 LPCAT3 LPCAT4 LPGAT1 LPIN1 LPIN2 LPIN3 LPO LRAT LRTOMT LTC4S LYPLA2 LYZL1 MAOA MAOB MAT1A MAT2A MAT2B MBOAT1 MBOAT2 MBOAT7 MCCC1 MCCC2 MDH1 MDH1B MDH2 MECR MEIKIN MGAM MGAT4D MGLL MGST1 MGST2 MGST3 MINPP1 MMAA MMAB MPO MPST MSMO1 MSRA MTHFD1 MTHFD1L MTHFD2 MTHFD2L MTHFR MTM1 MTMR1 MTMR14 MTMR2 MTMR6 MTMR7 MTMR8 MTR MYO5B NAA10 NAA20 NAA40 NAA60 NAAA NADSYN1 NAE1 NAGA NAGS NAMPT NANS NAPRT NAT1 NAT16 NAT2 NCOA1 NCOA2 NDST1 NDST2 NEU1 NEU2 NEU3 NEU4 NME1 NME1-NME2 NME2 NME3 NME4 NME5 NME6 NME7 NMNAT1 NMNAT2 NMNAT3 NMRK1 NMRK2 NNMT NNT NOL9 NOS1 NOS2 NOS3 NQO1 NQO2 NR1H4 NSD1 NSD2 NSD3 NSDHL NT5C NT5C1A NT5C1B NT5C1B-RDH14 NT5C2 NT5C3A NT5C3B NT5E NT5M NUDT12 NUDT5 NUDT9 OCRL OGA OGDH OGDHL OLAH OTC OXSM PAICS PAM PANK1 PANK2 PANK3 PANK4 PAOX PAPSS1 PAPSS2 PC PCCA PCCB PCYT1A PCYT1B PDE10A PDE11A PDE1A PDE1B PDE1C PDE2A PDE3A PDE3B PDHA1 PDHA2 PDHB PDPR PDXK PDZD4 PECR PEMT PEPD PFKFB1 PFKFB2 PFKFB3 PFKFB4 PFKL PFKM PFKP PGK1 PGK2 PGLS PGM1 PGM2 PHGDH PHPT1 PHYH PIGB PIGV PIK3C2G PIKFYVE PIP4K2A PIP4K2B PIP4K2C PIP5K1A PIP5K1B PIP5K1C PIP5KL1 PIPOX PISD PKLR PKM PLA2G10 PLA2G12A PLA2G12B PLA2G15 PLA2G1B PLA2G2A PLA2G2C PLA2G2D PLA2G2E PLA2G2F PLA2G3 PLA2G4A PLA2G4B PLA2G4C PLA2G4D PLA2G4E PLA2G4F PLA2G5 PLA2G6 PLAAT2 PLAAT3 PLB1 PLCB1 PLCB2 PLCB3 PLCB4 PLCD1 PLCD3 PLCD4 PLCE1 PLCG1 PLCG2 PLCH1 PLCH2 PLCL1 PLCZ1 PLD1 PLD2 PLD3 PLD4 PLOD1 PLOD2 PLOD3 PLPP1 PLPP2 PLPP3 PLPP4 PLPP5 PLPP6 PLPPR2 PLPPR3 PLPPR4 PLPPR5 PLXNB3 PNCK PNLIP PNLIPRP1 PNLIPRP2 PNLIPRP3 PNP PNPLA2 PNPLA3 PNPLA4 PNPLA6 PNPLA7 PNPO POFUT4 POMC PPAT PPCS PPIP5K1 PPIP5K2 PPT1 PRDX6 PREP PREPL PRODH PRODH2 PTEN PTGDS PTGES PTGR1 PTGR3 PTGS1 PTGS2 PXDN PXDNL PYCR1 PYCR2 PYCR3 QDPR RBAK RBKS RBP3 RDH10 RDH11 RDH12 RDH13 RDH14 RDH16 RDH5 RDH8 RGN RLBP1 RNF123 RNGTT RPP14 RRM1 RRM2 RRM2B RXRA SARDH SAT1 SAT2 SC5D SCARF2 SCD SCD5 SCLY SCP2 SDHA SDHB SDHC SDHD SDR16C5 SDR42E1 SDR9C7 SDS SDSL SELENOI SETD1A SETD1B SETD2 SETD7 SETDB1 SETDB2 SETMAR SGPL1 SGPP1 SGPP2 SHMT1 SHMT2 SHPK SI SIRT6 SLC10A1 SLC10A2 SLC13A3 SLC16A1 SLC16A3 SLC16A4 SLC16A5 SLC16A6 SLC16A7 SLC16A8 SLC17A7 SLC18A1 SLC18A2 SLC19A1 SLC1A1 SLC1A2 SLC1A3 SLC1A4 SLC1A5 SLC1A6 SLC1A7 SLC22A1 SLC22A10 SLC22A11 SLC22A2 SLC22A3 SLC22A5 SLC22A6 SLC22A7 SLC22A8 SLC25A1 SLC25A10 SLC25A15 SLC25A19 SLC25A2 SLC25A20 SLC25A29 SLC26A2 SLC26A6 SLC27A1 SLC27A2 SLC27A3 SLC27A4 SLC27A5 SLC27A6 SLC28A1 SLC28A2 SLC28A3 SLC29A1 SLC29A2 SLC29A3 SLC29A4 SLC2A1 SLC2A2 SLC2A3 SLC32A1 SLC33A1 SLC36A1 SLC36A2 SLC36A3 SLC36A4 SLC38A1 SLC38A2 SLC38A3 SLC38A4 SLC38A5 SLC3A1 SLC3A2 SLC43A1 SLC43A2 SLC51A SLC51B SLC5A1 SLC5A6 SLC5A8 SLC5A9 SLC6A12 SLC6A14 SLC6A15 SLC6A18 SLC6A19 SLC6A8 SLC6A9 SLC7A1 SLC7A10 SLC7A11 SLC7A2 SLC7A3 SLC7A5 SLC7A6 SLC7A7 SLC7A9 SLCO1A2 SLCO1B1 SLCO1B3 SLCO1C1 SLCO2A1 SLCO3A1 SLCO4A1 SMOX SMYD3 SOAT1 SOAT2 SORD SPR SQOR SRD5A1 SRD5A2 SRD5A3 SRPK3 SSR4 ST3GAL1 ST3GAL2 ST3GAL3 ST3GAL4 ST3GAL5 ST3GAL6 ST6GALNAC2 ST6GALNAC6 ST8SIA1 ST8SIA5 STS SUCLG1 SUCLG2 SULT1A1 SULT1A2 SULT1A3 SULT1A4 SULT1B1 SULT1C2 SULT1C4 SULT1E1 SULT2A1 SULT2B1 SULT4A1 SUOX SUV39H1 SUV39H2 TALDO1 TAT TECR TECRL TK1 TK2 TKFC TKT TKTL1 TKTL2 TM7SF2 TMEM91 TMPPE TNNI3K TNRC6B TPMT TPO TPP1 TPTE2 TRMT1 TRMT11 TRMT1L TRMU TST TTL TTLL10 TXNRD1 TXNRD2 TXNRD3 TYMP TYMS TYR UBAC2 UCK1 UCK2 UCKL1 UEVLD UGT1A1 UGT1A10 UGT1A3 UGT1A4 UGT1A5 UGT1A6 UGT1A7 UGT1A8 UGT1A9 UGT2A1 UGT2A2 UGT2A3 UGT2B10 UGT2B11 UGT2B15 UGT2B17 UGT2B28 UGT2B4 UGT2B7 UGT3A1 UGT3A2 UMPS UPB1 UPP1 UPP2 UQCRB VKORC1 VKORC1L1 VNN1 VNN2 WWOX XDH XYLB ZDHHC16 ZDHHC17 ZDHHC2 ZDHHC21 ZDHHC4 ZDHHC9

Column: 41598_2023_35395_MOESM2_ESM.xlsx-Table_S5-Unnamed_2
Caption: software (version 3.6.1) to extract the proteins with more than 5°32 (details in Table **S1**)  Supplementary Tables
Genes (5): CD3D CLDN4 ENG KIT MS4A1

Column: 41598_2023_35395_MOESM2_ESM.xlsx-Table_S5-Unnamed_3
Caption: software (version 3.6.1) to extract the proteins with more than 5°32 (details in Table **S1**)  Supplementary Tables
Genes (5): CD3E MUC1 TNFRSF17 TPSAB1 VWF
